Source: Rummagene, which extracts columns of genes from supplementary tables. Genes are given as human symbols even where the study used another organism, and not in the table's order.

Genes (5): HSP90AA1 DPEP1 UBE2I TPK1 MAPK1
Column: ao0c02402_si_002.xls-ROC_analysis-Unnamed_1; ao0c02402_si_002.xls-Sensitivity_Analysis-Unnamed_0
Caption: ao0c02402_si_002.xls

Paper: PMC7689672
